Gene lists read by software from the paper's tables and supplementary files (Rummagene). Names were converted to human gene symbols, whatever the organism studied; row order is not kept.

Genes (6): BRCA1, MCPH1, MDC1, PAXIP1, TOPBP1, TP53BP1
Column: 41467_2025_65706_MOESM3_ESM.xlsx-Table_S1-Symbol_mouse; 41467_2025_65706_MOESM3_ESM.xlsx-Table_S1-Human_Orthologue; 41467_2025_65706_MOESM18_ESM.xlsx-Fig_1f-Fig_1f

Paper: PMC12635110
